Paper: PMC13537077
Source: Rummagene, which extracts columns of genes from supplementary tables. Genes are given as human symbols even where the study used another organism, and not in the table's order.

Column: v1.xml-TABLE_1-GeneName; v2.xml-TABLE_1-GeneName
Genes (35): CYP4A11, NOLC1, RAB40C, AKNAD1, OR2T8, NUTM2A, KIF26A, IFT122, SLC6A20, KCNC3, RASA2, ZNF480, WDR46, TCP11, RPIA, ZNFX1, WNK4, KRT6C, CCDC40, ZDHHC11, RHAG, RPL29, ARHGEF5, CYTIP, FOXA1, SLC25A33, FMN2, SLCO1B1, CCDC74B, PLCD3, TRIM39, OR1N2, ABCA13, DLX4, QRICH2
